Gene lists read by software from the paper's tables and supplementary files (Rummagene). Names were converted to human gene symbols, whatever the organism studied; row order is not kept.

Genes (453): ABLIM1 ACP5 ACSL1 ACTN1 ADAM28 ADAM8 ADAP2 AHR AJAP1 AKNA AKR1C3 ALDH1A1 ALOX12 ALOX5AP ANG ANKRD33B ANKS6 ANPEP ANXA1 ANXA3 APBB1IP APOBEC3G APOC1 APOE APOL3 ARHGAP6 ARHGDIB ARL4C ARNT2 ASAP2 ASB5 AXL AZU1 B3GALNT1 BASP1 BCL6 BEX3 BHLHE40 BIRC3 BIVM BMP2K BTBD3 C12orf75 C1QA C1QB C1QC C1orf162 C3AR1 C5AR1 CA2 CALHM2 CALHM6 CAMP CARD6 CAVIN2 CCDC85A CCL13 CCL18 CCL2 CCL4 CCL5 CCL8 CCND2 CCR1 CD14 CD163 CD19 CD1D CD24 CD27 CD28 CD36 CD4 CD44 CD52 CD5L CD69 CD72 CD74 CD81 CD99 CDH1 CDKN1C CEACAM8 CEBPA CEBPD CETP CFD CFP CLC CLDN23 CLEC1B CLEC2B CLIC2 CLIP2 CNN3 CNTN1 COL3A1 COL9A3 CPNE2 CPVL CRIP1 CRISP3 CRYBG1 CSF1R CST3 CTHRC1 CTSA CTSB CTSH CTSL CTTNBP2NL CX3CR1 CXCL12 CXCR2 CYBB CYBRD1 DAB2 DEK DENND5A DHRS3 DHRSX DNTT DOCK10 DOCK11 DOCK4 DPEP2 DPYSL2 DSE DUSP6 DYSF EHD1 EHD3 ELANE ELF4 ENDOG ENTPD1 EPB41L3 EPX ESRRG F13A1 FABP4 FADS2 FAM107B FAM43A FAS FBN1 FCER1G FCGR3B FCGRT FCMR FCN1 FGF2 FGL2 FGR FLNA FOLR2 FPR1 FRMD4B FSCN1 FTH1 FXYD6 G0S2 GAS2L1 GASK1B GBP1 GCNT2 GFRA2 GGTA1 GIMAP4 GIMAP6 GIMAP7 GLIPR1 GLUL GNAI1 GNB4 GNG2 GP5 GPAT3 GPNMB GPR137B GPR65 GRAMD2B GSN GSTP1 GZMB GZMH H2AC6 H2BC21 HBB HBM HCAR3 HCK HCST HIF1A HK3 HLA-DMA HLA-DPA1 HLA-DPB1 HLA-DQA1 HLA-DQB1 HLA-DRA HMOX1 HPSE IGFBP4 IGFBP7 IGK IGSF21 IGSF6 IL10RA IL18 IL2RG IL4R IL7R IQGAP2 IRF8 ITGAD ITGAL ITGB2 ITGB5 ITGB7 KCNE3 KCNQ1 KCNQ5 KCNS3 KCTD12 KIAA1217 KITLG LAPTM5 LAT2 LBH LCN2 LCP1 LCP2 LEF1 LGALS8 LGMN LILRA2 LILRB1 LILRB2 LILRB5 LIPA LMO2 LSP1 LST1 LTF LYL1 LYVE1 LYZ MAF MAFB MAP3K8 MARCKS MATR3 MDK MEIS2 METRNL MFHAS1 MGAM MILR1 MMP8 MMP9 MMRN1 MNDA MORC1 MPEG1 MPP1 MRC1 MS4A1 MS4A4A MS4A6A MS4A7 MYBPC2 MYC MYO1F NACC2 NAGK NCF2 NFE2 NIBAN1 NINJ1 NKG7 NLRC3 NOD2 NPL NR1H3 NRG3 NRGN NRIP1 NUAK1 OLFM4 OSBPL1A P2RX1 P2RY12 P2RY13 P3H2 PALLD PARVG PCED1B PDGFC PDK4 PF4 PF4V1 PGLYRP1 PID1 PKP2 PLA2G15 PLA2G2D PLA2G7 PLBD1 PLEK PLEKHO1 PLTP PPARG PPBP PPP1R14A PPP1R16B PRAG1 PREX1 PRG2 PRKAR2B PTGER2 PTGER4 PTPRC PTPRCAP PTPRF PTPRJ PXDC1 PYGL RAB20 RAB27B RAB31 RAB32 RAB37 RASGRP1 RASGRP3 RASSF4 RCN3 RELN RFTN1 RGL1 RGS1 RGS10 RGS13 RGS18 RGS2 RHOBTB1 RHOF RIMS3 RIN2 RIPOR3 RNASE1 RNASE2 RNASE3 RNASE4 RNASE6 RND3 RPH3A RRAS2 S100A12 S100A4 S100A8 S100A9 S100P S1PR1 SAMSN1 SAT1 SCD SCNN1B SDHAF3 SECTM1 SELENBP1 SELENOP SELL SERPINB6 SERPINF1 SERPING1 SESN3 SGCE SH3TC1 SIRPA SLA SLC15A3 SLC19A1 SLC1A3 SLC2A3 SLC40A1 SLC44A2 SLC46A3 SLC4A1 SLC7A7 SLC8A1 SMPDL3A SNX10 SNX7 SNX9 SPIC SPINT2 SPP1 SPRED1 SPRY2 ST3GAL1 STON2 STXBP6 SUCNR1 SWAP70 SYK SYTL3 TACC1 TCN2 TENT5A TFAP2C TGFB1I1 TGFBI THEMIS2 TIMD4 TIMP1 TLR2 TLR4 TLR8 TMC6 TMC8 TMEM156 TMEM176A TMEM255A TMEM71 TMSB4X TNFAIP2 TNFAIP3 TNFRSF1B TNFSF8 TOX2 TRAF3IP3 TRAF5 TRPS1 TUBA1A TUBB1 TUBB2A TYROBP UBASH3B UPP1 VCAM1 VCAN VCL VNN2 VSIG4 WDR17 YBX3 ZAP70 ZEB2 ZFP30 ZMIZ1 ZYX
Column: Table_2.xlsx-Supplementary_Table_2-Gene; Table_2.xlsx-Supplementary_Table_2-Gene_symbol
Caption: Click here for additional data file

Genes (113): ABCC4 ADAMTSL1 ADGRG7 AHNAK AICDA APLNR ART1 ASCL1 ASPM AVPR1A BCAM BTG4 C8B CATSPERT CAV3 CCN2 CCR8 CD200 CDH19 CFAP69 CGA CHST7 CHSY3 CLSTN2 COL4A5 COL4A6 CSRNP3 DGKZ DKK1 DLC1 EDN2 EFEMP1 EIF1AY ELOVL2 ELOVL7 EML1 ENO2 FAM170B FAM81B FLACC1 FOXL2 FRZB FSCB G6PC1 G6PD GLIS3 GRIP2 HCRTR1 HMGA2 HSPA12A ISL2 JSRP1 KRTAP8-1 LAMP5 LHX8 LSAMP MALRD1 MAS1 MGAT4C MGAT5 MIXL1 MLIP MSRB1 MUCL3 MYB MYH4 MYLIP MYRIP NCAM1 NEFM NLGN4X NMU NSMCE1 NTN1 NXPE4 OPRM1 OR5K1 OTC P2RY6 PCDH9 PCDHAC1 PCDHB4 PCSK6 PDZRN4 PLPP2 POU6F2 PRKCA PRPH PTPRZ1 RAPH1 RNF144A RPS4Y1 SCGB2B2 SGIP1 SHARPIN SHISA2 SLC12A5 SLC17A4 SLC47A1 SLC8A3 SNAP91 SPNS1 ST14 SULF2 SYCP3 SYDE2 TERB2 TMEM52B TRAT1 TRIM47 VEGFC WHRN ZNF559
Column: Table_3.xlsx-Supplementary_Table_3-Hypoxia
Caption: Click here for additional data file

Genes (68): ACP5 ANPEP APOBEC3G ARHGDIB ASB5 B3GALNT1 BMP2K BTBD3 C12orf75 CD28 CDKN1C CFD COL9A3 CPNE2 CTSA CYBRD1 DOCK11 DSE EHD1 EHD3 ELF4 ESRRG FADS2 FAM107B FAM43A FBN1 FLNA FTH1 GRAMD2B GSTP1 H2AC6 HPSE KCNS3 KIAA1217 LGALS8 LYL1 MEIS2 MPP1 MYBPC2 NACC2 NINJ1 NUAK1 PKP2 PLA2G15 PLTP PPP1R14A PPP1R16B PTPRF RELN RGS13 RHOF RIMS3 RND3 S100A4 SCD SH3TC1 SLC44A2 SLC7A7 SLC8A1 ST3GAL1 STXBP6 TMC6 TMEM255A TRAF5 UPP1 YBX3 ZFP30 ZMIZ1
Column: Table_3.xlsx-Supplementary_Table_3-Immune
Caption: Click here for additional data file

Genes (867): AANAT ABCA9 ABCB1 ABCC11 ABCC12 ABCC3 ACACA ACE2 ACMSD ACR ACSM5 ADA2 ADAM23 ADAMDEC1 ADAMTS17 ADAP1 ADCY6 ADCYAP1R1 ADGRE2 ADGRG3 ADTRP AEBP1 AFAP1 AGAP3 AGPAT3 AHCY AIPL1 AKAP12 AKNAD1 AKT3 ALDH1A2 ALDH2 ALKBH2 AMELY AMER3 AMOTL2 ANKZF1 ANO2 ANXA13 AOAH AOC1 AOX1 APLN APOBEC2 AQP9 ARG1 ARHGAP24 ARHGAP28 ARHGEF26 ARL10 ARMCX1 ARMCX2 ARPP21 ARSA ART3 ART4 ASIC4 ASPA ATG13 ATP10D ATP2C2 ATP8B4 AVP B3GNT5 B4GALNT1 B4GALT6 BACE2 BCAR3 BCL11B BDH1 BDNF BEAN1 BEX1 BEX4 BLVRA BMAL2 BMP5 BMX BNIP3 BOC BST1 BTN1A1 BTNL3 BTNL8 BZW2 C11orf21 C11orf42 C11orf86 C11orf96 C14orf39 C19orf84 C1orf105 C1orf115 C2CD4B C2orf81 C4orf54 C6orf141 C7 CA1 CABYR CACNA1S CAPN12 CARD16 CASP14 CASQ1 CBX8 CBY3 CCDC177 CCDC198 CCDC60 CCDC70 CCDC80 CCDC85B CCL11 CCL23 CCN4 CCNA1 CCR10 CCR2 CCR4 CCR6 CCR7 CCT3 CD180 CD2 CD200R1 CD226 CD300A CD300LB CD320 CD3D CD84 CD9 CD93 CDC20B CDH13 CDH4 CDH6 CDIN1 CDO1 CEACAM1 CEMIP2 CEP112 CFAP300 CFH CHKA CHL1 CHML CHRDL1 CHRM3 CHRM5 CHRNA1 CHST13 CHST4 CIMIP2A CKM CKS2 CLCN4 CLCN5 CLCNKB CLEC5A CLGN CMIP CMTM5 CNGA1 CNPY1 CNR1 CNRIP1 CNTNAP2 COL15A1 COL1A2 COL4A2 COL6A3 CPA4 CPQ CRABP1 CRHBP CRTAM CRX CRYAB CSF3R CSHL1 CST7 CSTA CTDSPL CTSG CTXND1 CWH43 CXCL10 CXCL16 CXCL3 CXCL5 CXCL8 CXCL9 CYLD CYP1B1 CYP2S1 CYP39A1 CYP4F3 CYP4X1 CYP8B1 D2HGDH DAB1 DAND5 DCHS2 DCN DEFB108B DEFB127 DENND2A DGKB DHX57 DIO3 DKKL1 DLG4 DNAJC5G DNM3 DNMT1 DOCK1 DOK2 DPP4 DPYSL4 DRAXIN DRC11 DRC9 DSC2 DSG2 DYNLRB2 EBF2 ECM2 ECRG4 ECSCR EDARADD EDDM13 EDNRA EEF2KMT EFCC1 EFNB2 EGFL6 EGFL7 EIF5A2 ELAPOR1 ELF3 EMC9 ENC1 ENKUR ENO3 ENPEP ENPP2 EPAS1 EPB42 EPHX2 EQTN EREG ESAM ETNK2 F13B F2RL1 F5 FAAH2 FABP3 FAM110B FAM114A1 FAM153A FAM163A FAM167B FAM20A FAM229B FAP FASLG FCGR2A FCGR2C FCHO1 FCRL4 FES FGF16 FGF5 FHL1 FKBP1B FLT3 FLVCR1 FNTB FOLR3 FOXF2 FRMD4A FSCN3 FSTL1 FSTL4 FSTL5 FZD4 GABRB3 GADD45A GAL3ST4 GALNT16 GALNT5 GALR2 GAPT GBP2 GBP3 GC GDA GDF3 GDPD1 GEMIN6 GFRA1 GGCT GGT1 GHR GIMAP8 GJB3 GJB6 GLP1R GLRA2 GLYAT GNRHR GP6 GPA33 GPR132 GPR135 GPR174 GPR183 GPR50 GPR84 GPRC5B GPX3 GRB10 GRID1 GRK3 GRM5 GSDME GSTM3 GSTM5 GSTZ1 GUCY1A1 GUCY1B1 GYPA GZMA GZMK H2AC14 H3C3 HACD4 HAL HBD HDGFL3 HEY1 HHAT HHEX HHIPL1 HJV HLA-DMB HLX HNRNPA1 HOOK1 HOPX HOXB2 HOXB8 HP HPGDS HRH1 HS3ST2 HSD11B1 HSD3B2 HSF5 HSFX3 HSH2D HTR1D IFIT2 IGFBP2 IGFL2 IGLL1 IL13RA2 IL18R1 IL21 IL2RB IL32 IL6 IL9 INHA INHBA INSC IPCEF1 IQCF1 IQGAP3 IQUB IRX3 ISM1 ITGA2B ITGB3 ITIH2 ITIH3 ITIH5 JAM2 JAM3 JAML KBTBD11 KCNA2 KCNE4 KCNG3 KCNJ10 KCNMB1 KIAA0513 KIAA1210 KIAA1671 KIF18A KIF20A KIF23 KIF26A KIFC1 KIR2DL4 KIR2DL5A KISS1R KLF4 KLHL14 KLHL21 KLHL26 KLK1 KLK13 KLLN KLRB1 KLRC4 KLRD1 KMO KMT5A KPLCE KREMEN1 KRT23 KRT4 KRT76 KRT82 KRTAP4-12 KRTAP9-9 KSR1 LAMB2 LCA5L LCE3D LCN1 LDB2 LGALS1 LGALS2 LGR5 LHFPL2 LHFPL3 LHPP LILRA6 LOXL3 LPA LPAR3 LPAR5 LRATD1 LRG1 LRP1B LRRC25 LRRIQ1 LRRN4 LRTM3 LTB4R2 LTBR LTK LURAP1L LUZP1 LVRN LXN LY86 LYPD8 LYSMD2 MAEL MAGEA6 MAGEB1 MAGEB4 MAGED2 MAGEL2 MAJIN MAMDC2 MAML3 MAMLD1 MAP2K6 MAP6 MASP1 MAST1 MATN3 MCOLN1 ME1 MEFV MEPE MFSD2A MGAM2 MGAT4A MGST1 MKRN3 MLC1 MMP14 MMP24 MOV10L1 MPL MPO MPP3 MRAS MROH2B MST1R MT1E MT1H MT1HL1 MXRA5 MYADM MYF6 MYL9 MYLK MYMX MYOZ1 NAALADL2 NACAD NCF4 NCOR2 NECAB1 NEUROD2 NEXN NINJ2 NKAIN2 NLGN1 NLRC4 NLRP7 NLRP8 NOC4L NOPCHAP1 NOVA1 NR3C2 NRP1 NRXN3 NT5E NUF2 NUPR1 NUTM2B OBSL1 OLFM1 OLFML3 ONECUT3 OPALIN OPCML OR10H3 OR1E1 OR1J2 OR2B3 OR4D1 ORM1 OTULINL P2RY1 P2RY10 PABPC1L PABPC5 PADI4 PAG1 PALM2AKAP2 PAPSS2 PAQR5 PARD3B PAX3 PAX4 PCDHGC3 PCSK2 PDCD1LG2 PDE3A PDE5A PDGFD PDGFRA PDGFRL PEAR1 PELI2 PFAS PFKP PGAP1 PGLYRP2 PGM5 PHACTR2 PHOX2B PIK3CD PIK3R6 PIRT PKDCC PKP4 PLA2G2A PLAUR PLD3 PLEKHG1 PLEKHH3 PLP1 PLPP4 PLS3 PLSCR4 PLXDC2 PMEL PMFBP1 POLD2 PPFIBP1 PPP1R14B PPP1R14C PPP1R17 PRAMEF10 PRB1 PRCD PRKCH PRKD1 PRKG2 PRLHR PROK2 PROS1 PRTN3 PSAPL1 PSG7 PSMG4 PSTPIP2 PTAFR PTGFRN PTGS1 PTHLH PTPN22 PTPN5 PTPRS PTX3 PUS7 PYROXD2 RAB3B RAB42 RAB7B RAB8B RADIL RAP1GAP2 RARRES1 RASGEF1B RASL12 RASSF6 RBP1 RBP7 RBPMS2 REG1A RHBDL3 RHOC RHOU RIMKLB RIMS1 RIPK4 RLBP1 RNF19B RNF2 RNF212 RNF212B ROPN1L RPS6KA6 RPUSD2 RTN4R RUBCNL S1PR3 SACK1C SASH1 SASH3 SCN1B SDC2 SDK2 SEH1L SEL1L3 SELENOM SELP SERPINB10 SERPINB2 SERPINB3 SERPINB4 SERPINB9 SEZ6L SF3A2 SGMS2 SGPP1 SH2D1B SH3BP4 SHMT1 SHOC1 SIGLEC1 SIGLEC10 SIGLEC11 SIGLEC16 SIGLEC7 SIRPB1 SIRPG SIT1 SLC10A2 SLC12A7 SLC17A6 SLC22A17 SLC24A3 SLC25A15 SLC25A18 SLC25A43 SLC35G3 SLC38A4 SLC39A2 SLC39A4 SLC43A3 SLC44A3 SLC4A7 SLC7A8 SLC9A8 SLCO2B1 SLCO6A1 SLFNL1 SLIT2 SLITRK4 SLN SMARCA1 SMIM3 SMIM31 SMKR1 SMPDL3B SMTNL1 SNAI2 SNCA SORCS2 SORD SOWAHA SOX14 SOX5 SOX6 SPACA7 SPATA31H1 SPATS1 SPDYA SPIB SPINK2 SPINK6 SPMAP2 SPMIP3 SPMIP5 SPNS3 SPRR4 SPTA1 SRPX SSMEM1 ST6GALNAC2 STARD8 STK32C SULT1C2 SUSD1 SYCN SYNPR SYT13 SYTL2 TAC1 TAMALIN TAS1R1 TAS1R2 TAS2R4 TAS2R40 TBC1D30 TBC1D31 TBC1D4 TBC1D8B TBXAS1 TC2N TCEAL2 TCEAL3 TCEAL9 TCF7L2 TCL1A TCN1 TEAD4 TENM1 TEX46 TFEC TGFA TGFBR2 TGFBR3 THBS4 THEM6 THEMIS THOP1 THPO TINAGL1 TIPE2 TLCD4 TLN2 TLR3 TM6SF1 TMCO2 TMEM119 TMEM125 TMEM132B TMEM213 TMEM220 TMEM97 TMOD1 TMPRSS6 TMSB4Y TMTC1 TNFSF13B TNFSF4 TNIK TNNC2 TNS1 TPPP2 TREML1 TRIM2 TRIM36 TRIM40 TRIM58 TRO TRPA1 TRPC7 TRPM3 TSGA10 TSPAN2 TSPAN33 TSPAN6 TSPO2 TTC39B TTC39C TTC6 TTLL6 TTLL7 TTYH3 TUBB6 TULP2 TWNK TYSND1 UBALD1 UBE2QL1 UCMA ULK2 UMODL1 USP18 USP29 USP37 USP9Y VAT1L VMP1 VPREB1 VSTM4 VTCN1 WDFY4 WDR4 WDR72 WDR86 WDR90 WFDC1 WFDC9 WNT10B XKR4 YAP1 YIPF1 ZC3H12C ZC3H12D ZC3HAV1L ZCCHC2 ZCCHC24 ZDHHC12 ZFP36L1 ZFPM2 ZNF121 ZNF132 ZNF280A ZNF474 ZNF485 ZNF532 ZNF536 ZNF549 ZNF571 ZNF574 ZNF595 ZNF653 ZNF682 ZNF831 ZSCAN18
Column: Table_3.xlsx-Supplementary_Table_3-H-I
Caption: Click here for additional data file

Genes (15): ABLIM1 AJAP1 AKNA APBB1IP ARNT2 CCDC85A CD1D CRIP1 ITGB7 KCNQ1 METRNL MORC1 NRG3 RPH3A TOX2
Column: Table_3.xlsx-Supplementary_Table_3-Hypoxia_Immune
Caption: Click here for additional data file

Genes (331): A1BG ABCB5 ABI3BP ABLIM3 ABTB3 ACSM1 ADAM2 ADCY5 ADCYAP1 ADGRF1 ADGRF3 ADORA3 AGR2 AIF1 AJUBA AKR1D1 AMIGO2 ANKLE1 ANXA10 APOA2 AREG ATP1B4 AURKC B3GALT5 B3GAT1 BEX5 BHMT BICD1 BPIFA1 BTNL9 C10orf53 C1R C1orf116 C20orf203 CABCOCO1 CACNA1B CAPN9 CCDC68 CCL16 CCNP CD1A CD79A CDCA5 CDH17 CDH23 CENPM CENPX CERS3 CHRM1 CHRM2 CLEC1A CMPK2 CNTNAP5 COL5A1 CPA3 CPB1 CPM CR2 CRIM1 CRP CSMD2 CXCL1 CYP26A1 CYYR1 DAW1 DBN1 DCHS1 DCTPP1 DEFA4 DEFB124 DIP2C DIRAS3 DLGAP2 DMKN DMRT3 DNAAF9 DNAH9 DNAJC17 DPEP1 DSP DYNC2I1 EGFR ELOVL4 EPHB1 ESYT3 FAM171A1 FAM43B FARSB FAT3 FCGR1A FGF20 FGFR3 FHL5 FILIP1L FNDC1 FOS FOXA1 FOXF1 FOXM1 FPR3 FRRS1 FST FYB1 GAB4 GABRA6 GARIN6 GAS2L2 GBA3 GEM GIPC2 GNAO1 GNAT3 GNG11 GNG13 GNG4 GPC6 GPD1 GPHA2 GPR34 GPR68 GREB1L GRIN2A GRTP1 GYS2 HAPLN4 HHLA2 HIF3A HNF4A HOXC13 HOXC9 HPDL HSPB6 HTR2B HTR3B HTR3C HTRA1 IFNA10 IFNA14 IFNL2 IGH IGSF11 IL1B IRF6 IRX4 JPH2 KCNA5 KCNB1 KCNJ2 KDELR3 KDM5D KIAA2012 KIF13A KLHL29 KRT77 KRTAP1-5 KRTAP11-1 KRTAP4-2 KRTAP7-1 KRTAP9-8 LAG3 LDHAL6B LDOC1 LGI1 LPAR6 LRATD2 LRFN5 LRP12 LRRC43 LRRC73 MAOB MAPKAPK3 MC3R MCHR1 MDGA2 MEP1B MLANA MMP10 MMP19 MN1 MORN1 MOXD1 MRGPRX3 MSX2 MT1F MYBL2 MYBPC1 MYOF NAGPA NAPRT NCR1 NEFL NEK5 NID1 NID2 NKX2-1 NLRP1 NOMO3 NR0B2 NR1H4 NTRK3 NVL OIT3 OR10A5 OR2J3 OR2L13 OR2L2 OR51E2 OR6B1 OR8G1 PAK5 PALM PAMR1 PARVA PBOV1 PCDH12 PIN1 PLA2G1B PLA2G2F PLAT PLAU PLCB1 PLD5 PNLDC1 PNMA2 POPDC1 PPIC PPP1R3A PRDM16 PRG3 PRKCQ PRL PROK1 PRR35 PRSS12 PRTG PSG3 PTGR1 PXMP2 PYGO1 QPCT RAI2 RBM10 RBP5 RCAN3 REXO5 RMDN2 RNF130 ROBO2 RORB SAC3D1 SCN10A SCN3B SEMA5A SERP2 SERPINA3 SERPINE2 SERPINI1 SH3BP2 SH3TC2 SLAMF1 SLC13A3 SLC16A2 SLC1A6 SLC25A53 SLC28A3 SLC2A10 SLC5A7 SLC6A4 SLC8A2 SMR3B SNED1 SNX21 SNX32 SORBS1 SP5 SPATA19 SPATA31F3 SPATA32 SPATA6 SPINT3 SPPL2C SPRR2G SRCIN1 SREBF1 ST3GAL3 STAC STEAP4 STMN4 STOX2 SURF2 SYNE4 SYNGR1 TAAR8 TACC3 TCF7L1 TCHH TCP11L2 TEK TEX15 TGM2 TGM4 TIMP4 TMCO6 TMEM108 TMEM139 TMEM176B TMEM45A TMEM95 TMOD2 TMPRSS11E TOP1MT TRDN TRIB2 TRIL TRIM6 TRIO TSHZ3 TTC12 UBL4B UCHL1 USH1C VEPH1 VXN WDR19 WIPF3 WLS ZMYND19 ZNF169 ZNF287 ZNF365 ZNF709
Column: Table_3.xlsx-Supplementary_Table_3-Hypoxia_H-I
Caption: Click here for additional data file

Genes (329): ACSL1 ACTN1 ADAM28 ADAM8 ADAP2 AHR AKR1C3 ALDH1A1 ALOX5AP ANG ANKRD33B ANKS6 ANXA1 ANXA3 APOC1 APOE APOL3 ARHGAP6 ARL4C ASAP2 AXL AZU1 BCL6 BHLHE40 BIRC3 BIVM C1QB C1orf162 C3AR1 C5AR1 CA2 CALHM2 CALHM6 CAMP CARD6 CAVIN2 CCL13 CCL2 CCL4 CCL5 CCND2 CCR1 CD14 CD19 CD24 CD27 CD4 CD44 CD52 CD5L CD69 CD72 CD74 CD81 CD99 CDH1 CEBPA CEBPD CETP CFP CLC CLDN23 CLEC1B CLEC2B CLIC2 CLIP2 CNN3 CNTN1 COL3A1 CRYBG1 CSF1R CST3 CTHRC1 CTSB CTSH CTSL CTTNBP2NL CXCL12 CXCR2 CYBB DAB2 DEK DENND5A DHRS3 DHRSX DNTT DOCK10 DOCK4 DPEP2 DUSP6 DYSF ENDOG ENTPD1 EPB41L3 EPX F13A1 FAS FCER1G FCGR3B FCGRT FCMR FCN1 FGF2 FGL2 FGR FPR1 FRMD4B FSCN1 FXYD6 G0S2 GAS2L1 GASK1B GBP1 GCNT2 GFRA2 GGTA1 GIMAP4 GIMAP6 GIMAP7 GLIPR1 GLUL GNAI1 GP5 GPAT3 GPNMB GPR137B GPR65 GSN GZMB GZMH H2BC21 HBB HBM HCAR3 HCK HCST HIF1A HK3 HLA-DMA HLA-DPA1 HLA-DPB1 HLA-DQA1 HLA-DQB1 HLA-DRA HMOX1 IGFBP4 IGFBP7 IGSF21 IGSF6 IL10RA IL18 IL2RG IL4R IL7R IQGAP2 IRF8 ITGAD ITGAL ITGB2 ITGB5 KCNE3 KCNQ5 KCTD12 KITLG LAPTM5 LAT2 LBH LCN2 LCP1 LCP2 LEF1 LGMN LILRA2 LILRB1 LILRB2 LILRB5 LIPA LMO2 LSP1 LTF MAF MAFB MAP3K8 MARCKS MATR3 MDK MFHAS1 MGAM MILR1 MMP8 MMP9 MMRN1 MNDA MPEG1 MRC1 MS4A1 MS4A4A MS4A6A MS4A7 MYC MYO1F NAGK NCF2 NFE2 NIBAN1 NKG7 NLRC3 NOD2 NPL NR1H3 NRGN NRIP1 OLFM4 OSBPL1A P2RX1 P2RY12 P3H2 PALLD PARVG PCED1B PDGFC PDK4 PGLYRP1 PID1 PLA2G2D PLA2G7 PLBD1 PLEK PLEKHO1 PPARG PRAG1 PREX1 PRKAR2B PTGER2 PTPRC PTPRCAP PTPRJ PXDC1 PYGL RAB20 RAB27B RAB31 RAB32 RAB37 RASGRP1 RASGRP3 RASSF4 RCN3 RFTN1 RGL1 RGS1 RGS10 RGS18 RGS2 RHOBTB1 RIN2 RNASE1 RNASE2 RNASE4 RNASE6 RRAS2 S100A9 S1PR1 SAMSN1 SAT1 SCNN1B SDHAF3 SECTM1 SELENBP1 SELENOP SELL SERPINB6 SERPINF1 SESN3 SGCE SIRPA SLA SLC15A3 SLC1A3 SLC2A3 SLC40A1 SLC46A3 SLC4A1 SNX10 SNX7 SNX9 SPIC SPINT2 SPP1 SPRED1 SPRY2 STON2 SUCNR1 SWAP70 SYK SYTL3 TACC1 TCN2 TENT5A TFAP2C TGFB1I1 TGFBI THEMIS2 TIMD4 TLR2 TLR4 TLR8 TMC8 TMEM156 TMEM176A TMEM71 TMSB4X TNFAIP2 TNFAIP3 TNFRSF1B TNFSF8 TRAF3IP3 TRPS1 TUBA1A TUBB2A TYROBP UBASH3B VCAN VCL VNN2 VSIG4 WDR17 ZAP70 ZYX
Column: Table_3.xlsx-Supplementary_Table_3-Immune_H-I
Caption: Click here for additional data file

Genes (41): ALOX12 BASP1 BEX3 C1QA C1QC CCL18 CCL8 CD163 CD36 CEACAM8 CPVL CRISP3 CX3CR1 DPYSL2 ELANE FABP4 FOLR2 GNB4 GNG2 IGK LST1 LYVE1 LYZ P2RY13 PF4 PF4V1 PPBP PRG2 PTGER4 RIPOR3 RNASE3 S100A12 S100A8 S100P SERPING1 SLC19A1 SMPDL3A TIMP1 TUBB1 VCAM1 ZEB2
Column: Table_3.xlsx-Supplementary_Table_3-Hypoxia_Immune_H-I
Caption: Click here for additional data file

Paper: PMC9358019
